Paper: PMC13626209
Gene lists read by software from the paper's tables and supplementary files (Rummagene). Names were converted to human gene symbols, whatever the organism studied; row order is not kept.

Column: v1.xml-Table_2-Gene
Genes (6): AR, BRIP1, GNRH1, NR5A1, SRD5A2, TALDO1
